Source: Rummagene, which extracts columns of genes from supplementary tables. Genes are given as human symbols even where the study used another organism, and not in the table's order.

Genes (5): GAPDH, KTN1, BSCL2, CDKN1A, FOSL2
Column: etm-21-04-09761.nxml--Gene
Caption: for 60 sec. The paired primers for the four key genes are listed in **Table I**  Primer sequences for four hub genes (5'-3')BSCL2FOSL2CDKN1AKTN1GAPDH

Paper: PMC7903481
